Source: Rummagene, which extracts columns of genes from supplementary tables. Genes are given as human symbols even where the study used another organism, and not in the table's order.

Genes (10): JAK2, SCD, ACACA, SREBF1, EIF4E, ELF5, LPL, RPS6KB1, AKT1, FASN
Column: ajas-19-0315.nxml--Primer
Caption: 72°C for 32 s. The genes and their specific PCR primers are listed in **Table 1**  Bos taurus primers used for quantitative polymerase chain reactionβ-actinαS1-caseinβ-caseinJAK2STAT5-βELF5PI3KAKT1mTORS6K1EIF4E4EBP1ACACAFASNSCDLPLPPARγSREBP1

Paper: PMC7206372
